Paper: PMC12328710
Gene lists read by software from the paper's tables and supplementary files (Rummagene). Names were converted to human gene symbols, whatever the organism studied; row order is not kept.

Column: jat-32-929.nxml-Supplementary_Table_1-Nearby_Gene
Genes (5): PDGFA, PDGFB, PDGFC, PDGFD, PDGFRB
